Paper: PMC7670800
Source: Rummagene, which extracts columns of genes from supplementary tables. Genes are given as human symbols even where the study used another organism, and not in the table's order.

Column: 13195_2020_Article_720.nxml--Gene
Caption: individuals (one carrier without cognitive impairment and one non-carrier) who completed the follow-up at 1**2**  Pathogenic mutations identified in 6 affected individuals (6 families)PSEN2VCPGRNMAPTPSEN1
Genes (5): GRN, MAPT, PSEN1, PSEN2, VCP
